Paper: PMC7414127
Gene lists read by software from the paper's tables and supplementary files (Rummagene). Names were converted to human gene symbols, whatever the organism studied; row order is not kept.

Column: 41598_2020_70218_MOESM2_ESM.csv--TF
Caption: Supplementary Table S1
Genes (128): ARID3A, ATF1, ATF2, ATF3, BATF, BCL11A, BCL3, BCLAF1, BDP1, BHLHE40, BRCA1, BRF1, BRF2, CBX3, CCNT2, CEBPB, CEBPD, CHD1, CHD2, CREB1, CTCF, CTCFL, E2F1, E2F4, E2F6, EBF1, ELF1, ELK1, ELK4, EP300, ETS1, EZH2, FOSL1, FOSL2, FOXA1, FOXA2, FOXM1, FOXP2, GATA1, GATA2, GATA3, GTF2B, GTF2F1, HDAC1, HDAC2, HDAC6, HMGN3, HNF4A, HNF4G, HSF1, IKZF1, IRF1, IRF3, IRF4, JUN, KDM5B, MAZ, MBD4, MEF2A, MEF2C, MTA3, MYBL2, MYC, NANOG, NFATC1, NFE2, NFIC, NFYA, NFYB, NR2C2, NR2F2, PHF8, PML, POLR3A, POU2F2, POU5F1, PPARGC1A, PRDM1, RBBP5, RCOR1, REST, RFX5, RUNX3, RXRA, SAP30, SETDB1, SIN3A, SIRT6, SIX5, SMARCC1, SMARCC2, SMC3, SP1, SP2, SP4, SPI1, SRF, STAT1, STAT2, STAT3, STAT5A, SUPT20H, SUZ12, TAF1, TAF7, TAL1, TBL1XR1, TBP, TCF12, TCF3, TCF7L2, TEAD4, TFAP2A, THAP1, TRIM28, UBTF, USF1, USF2, WRNIP1, YY1, ZBTB33, ZBTB7A, ZEB1, ZKSCAN1, ZNF217, ZNF263, ZNF274, ZZZ3
